Paper: PMC9552407
Gene lists read by software from the paper's tables and supplementary files (Rummagene). Names were converted to human gene symbols, whatever the organism studied; row order is not kept.

Column: 12967_2022_3676_MOESM1_ESM.docx-2-FBXW7
Caption: for normalization. The primer sequences used in the experiment were shown in Additional file **1**  Additional file 1. Supplementary Tables and Figures: Table S1. The primer sequences used in the present study. Table S2. The clinical characteristics of the participants. Table S3. The target genes of miR-223. Fig. S1. The PPI network of miR-223 target genes
Genes (38): ACSL3, ACVR2A, ARMCX1, ATP7A, C18orf54, CCDC149, CYTIP, DNAJB13, ECT2, FAM199X, FBXO8, FOXO1, GALNT18, GTPBP8, GTSF1, HLF, HSP90B1, IL6ST, INPP5B, LACC1, LAYN, LELP1, LMO2, NFIA, PDZD11, PTS, RGS1, RHOB, RNF145, SIAH1, SLC37A3, SLC4A4, SNX24, SP3, SYAP1, TBC1D17, USP16, WDR62

Column: 12967_2022_3676_MOESM1_ESM.docx-2-PHF19
Genes (39): APC, ARMC1, ARPC5L, ATP10D, BRMS1L, CBLB, CDK17, CRIM1, CTSV, FPGT-TNNI3K, LYPD6, MEF2C, MID1IP1, NDP, NFIB, NUCKS1, PEX16, PRDM1, PROKR2, PURB, RASA1, RCN2, RERG, RNF34, RUBCNL, RWDD1, SEPTIN4, SEPTIN6, SEPTIN8, SLC25A32, SLC39A1, SLC8A1, SORBS1, SREK1, SRSF10, ST3GAL1, TMEM178B, TNNI3K, VAMP2

Column: 12967_2022_3676_MOESM1_ESM.docx-2-WDR77
Genes (39): ADCYAP1, ARPP19, ATP1B1, CLSTN1, COPS8, CSPG5, CTNNA2, DESI2, F3, GFPT1, GPM6B, HHEX, INPP4A, KAT6A, KLF7, KPNA3, MBNL3, MSMO1, NDNF, NLRP3, NUP210, NUTF2, NXF1, PAX5, POMP, PTBP2, PURA, RAB8B, SCAF8, SGMS2, SHOX2, SLC23A2, SLCO1A2, SSRP1, TMEM64, UBXN1, ULK2, USP42, XPR1

Column: 12967_2022_3676_MOESM1_ESM.docx-2-SRP19
Genes (39): ACTRT3, AKAP1, ANKRD17, ARID1A, ATP2B1, BRPF3, COPS2, DOCK2, ELP4, ERO1B, EYA3, FOXO3, ITPR3, KANSL1L, KLF12, KLK15, LRMDA, LRRC19, MMP16, MMP19, NAA50, PFN2, PLAGL2, POU2F1, RASSF4, RFTN2, RUBCN, RYBP, SCARB1, SLC24A2, SMARCD1, SMOC1, SPRED1, ST8SIA3, STIM1, SYNCRIP, TENT5A, VHL, XKR6

Column: 12967_2022_3676_MOESM1_ESM.docx-2-MAP4
Genes (39): APOBEC4, BRINP3, CCT3, CNOT1, DNAJC6, EIF4E3, FAT1, FZD4, G3BP1, GABPB2, KBTBD6, LHX8, MARCHF3, METAP1, MFSD6, MPZ, MSI2, MYBL1, NF2, OTUD4, PDS5B, PHF20L1, PHIP, POLR3E, RAP2A, RPS6KB1, SCN1A, SCN2A, STK39, TCERG1, TMC5, TSLIG3A, WASL, ZBTB4, ZC3H6, ZEB1, ZFHX3, ZSWIM7, ZZZ3

Column: 12967_2022_3676_MOESM1_ESM.docx-2-TMEM47
Genes (39): ADGRB3, ATXN7L1, CCNT2, CEP41, EPSTI1, FGFR2, FNBP1L, GNA13, GON7, HMGCS1, KIF4A, LIF, LONP2, MYH10, NFASC, OPCML, PDE3B, PDE4D, PKP4, PRKACB, RALGPS2, RBM20, RBPJ, RPS15A, SCN3A, SOX11, SPATA13, TAOK3, TBC1D4, TMEM170A, TXLNG, UBE2W, UCP3, UQCC1, USP6NL, ZBTB10, ZCCHC14, ZSCAN12, ZXDB

Column: 12967_2022_3676_MOESM1_ESM.docx-2-PRKCE
Genes (39): AEBP2, CNOT2, CREBZF, CSNK1G1, DCUN1D3, ELF2, ELK4, ENPP5, EPOR, ERC1, FBXL4, FDX2, GLIPR1, GPR155, GRAMD4, IGF1R, MAFB, MAP1B, MOSPD1, MTMR2, MTSS1, NFIC, NRF1, PA2G4, PLCE1, PLEKHH1, RELCH, RNF217, SDC2, SPPL2A, SPTLC2, TENT4B, TSC22D1, TSHZ3, TSPAN5, VAV3, VMP1, WBP1L, ZXDA

Column: 12967_2022_3676_MOESM1_ESM.docx-2-TGFBR3
Genes (39): ABCG4, ABI2, AGO3, AIFM1, ANKFY1, ATL2, CBX5, CHUK, CNDP1, CPEB3, DENND5B, EMSY, FAM168A, FBXO28, FUBP3, GARRE1, JMY, KIAA1755, MAT2B, NUDT3, PDS5A, PHLPP1, PIK3C2A, PLEKHA3, QTMAN, RC3H1, RNF4, SECISBP2L, SELENOT, SETBP1, SH2B3, SP1, TRPV2, UHMK1, ZBTB18, ZBTB41, ZFP3, ZFX, ZNF395

Column: 12967_2022_3676_MOESM1_ESM.docx-2-RBBP4
Genes (38): ABHD13, CARM1, CDYL, E2F1, EBF3, ELL2, FBXO30, FHIP2A, FOXP1, FRMD4A, HEY2, HIPK2, KMT2C, LRP12, MBNL1, MBOAT2, MGA, MYCBP, NRXN3, PCDH12, PDPK1, PFKFB3, POLR1C, PSMA5, RORB, SLC35F1, SRPK2, TENT5C, TGFBR2, TIAL1, TMED7, TOP2B, TWIST1, VPS39, VXN, WDR43, ZNF207, ZNF706

Column: 12967_2022_3676_MOESM1_ESM.docx-2-STYX
Genes (37): C17orf75, CALML4, CAND1, CCDC85C, CLPB, EIF5B, GLUL, GRHPR, HDAC4, HNMT, IFNLR1, KCNMB4, MAP2K6, NCOA1, NLE1, NOVA2, PAX6, PKNOX1, PRR14L, RAB10, RBMS2, RGS9BP, RIMS3, RRAS2, RSBN1L, SH3D19, SNCA, SOX6, SRGAP3, TET3, TRMT2B, U2SURP, UBE2A, VTI1A, WDR26, ZBTB40, ZNF507

Column: 12967_2022_3676_MOESM1_ESM.docx-2-SESN3
Genes (14): AGMO, ATG7, GPR22, LRRC40, MCMBP, MEF2D, PHKG2, PPP1R15A, PSD3, SACK1D, TBC1D15, TNRC6B, WDR7, ZIC1
